Paper: PMC5384865
Gene lists read by software from the paper's tables and supplementary files (Rummagene). Names were converted to human gene symbols, whatever the organism studied; row order is not kept.

Column: v1.xml-Table_2-Mutation
Genes (22): APC, ATM, CDKN2A, CTNNB1, EGFR, ERBB4, FBXW7, FGFR2, FGFR3, FLT3, HRAS, IDH1, KDR, KIT, KRAS, MET, NRAS, PDGFRA, PTEN, PTPN11, RB1, TP53

Column: v1.xml-Table_2-Mutation_1
Genes (23): ABL1, AKT1, ALK, CSF1R, ERBB2, EZH2, FGFR1, GNA11, GNAQ, GNAS, HNF1A, JAK2, JAK3, MLH1, NOTCH1, NPM1, RET, SMAD4, SMARCB1, SMO, SRC, STK11, VHL
